Paper: PMC13749930
Source: Rummagene, which extracts columns of genes from supplementary tables. Genes are given as human symbols even where the study used another organism, and not in the table's order.

Column: 12964_2026_3132_MOESM1_ESM.xlsx-Biomarkers_list-Table_S4_Curated_biomarker_panel_with_citations
Genes (67): ABCB1, ADAMTS13, ADIPOQ, ALB, ANGPT1, ANGPT2, ANGPTL2, CAV1, CD40LG, CRP, CXCL8, DDAH1, DDAH2, EDN1, ENG, ESM1, F2, F3, FGA, FLT1, GPC1, GPC2, GPC3, GPC4, GPC5, GPC6, ICAM1, ICAM2, IL6, KL, MMP7, MMP9, MPO, NEDD9, NOS3, NOSTRIN, OLR1, PDGFA, PECAM1, PF4V1, PGF, PLA2G7, PLAT, PLAU, PRMT1, SDC1, SDC2, SDC3, SDC4, SELE, SELL, SELP, SERPINC1, SERPINE1, SFTPD, SLC2A1, SLC7A5, TEK, TGFB1, THBD, TIMP1, TNF, TNFRSF11B, TNFRSF1B, VCAM1, VEGFA, VWF

Column: 12964_2026_3132_MOESM2_ESM.xlsx-0_5uM-Table_S3_DEGs_in_Venn_diagram
Genes (23): ABCG1, ADAMTS1, ADAMTS4, APOLD1, ATG101, AVPI1, CASP9, CCNH, DCLK2, DNASE1L3, DUSP2, E2F7, FOSB, GPRC5A, LOC102724428, MDGA1, RAB7B, RYR3, SMOX, TGFA, TMEM100, TSPAN2, ZCCHC12

Column: 12964_2026_3132_MOESM2_ESM.xlsx-0_5uM-Unnamed_1
Genes (22): ABCG1, ADAMTS1, ADAMTS4, APOLD1, ATG101, AVPI1, CASP9, CCNH, DCLK2, DNASE1L3, DUSP2, E2F7, FOSB, GPRC5A, MDGA1, RAB7B, RYR3, SMOX, TGFA, TMEM100, TSPAN2, ZCCHC12

Column: 12964_2026_3132_MOESM2_ESM.xlsx-5uM-Unnamed_1
Genes (17): CCL2, CRACDL, CTSO, FGF2, GBP1, IL12RB2, KCTD4, LRRC1, MYPN, PAPLN, PDE4D, RRAD, RRM2, SLC15A2, SULT1B1, SULT1E1, TMPRSS11D

Column: 12964_2026_3132_MOESM2_ESM.xlsx-0_5uM_5uM-Table_S3_DEGs_in_Venn_diagram; 12964_2026_3132_MOESM2_ESM.xlsx-0_5uM_5uM-Unnamed_1
Genes (10): ART4, FGL2, FRMD6, IL1A, LIF, NPTX1, PIK3R3, SORBS1, TLR2, TNIP3

Column: 12964_2026_3132_MOESM2_ESM.xlsx-0_5uM_50uM-Table_S3_DEGs_in_Venn_diagram; 12964_2026_3132_MOESM2_ESM.xlsx-0_5uM_50uM-Unnamed_1
Genes (8): BMF, CLCF1, HERPUD1, IL1B, KLF4, NPAS1, PPP1R3C, TFPI2

Column: 12964_2026_3132_MOESM2_ESM.xlsx-5uM_50uM-Table_S3_DEGs_in_Venn_diagram; 12964_2026_3132_MOESM2_ESM.xlsx-5uM_50uM-Unnamed_1
Genes (7): GADD45A, HR, ITGAX, KIAA1755, NTRK1, SCN3B, TRIM47

Column: 12964_2026_3132_MOESM2_ESM.xlsx-0_5uM_5uM_50uM-Table_S3_DEGs_in_Venn_diagram; 12964_2026_3132_MOESM2_ESM.xlsx-0_5uM_5uM_50uM-Unnamed_1
Genes (44): AGTR1, AKTIP, AREG, C11orf96, CGA, CHMP1B, CHRNA9, CREM, CTH, CXCR4, DAW1, DIO2, DOCK8, DUSP4, FAM167A, FGF18, FOXS1, GNAL, GRAMD1B, IFIT2, IKZF2, IL11, IRAK2, KIFC1, NR4A2, NR4A3, PDE3A, PDK4, PTHLH, RASD1, RHCG, RNF152, RSPO3, SELE, SH2D2A, SLC7A2, SNAI2, SOCS2, STAMBPL1, STC1, THBD, TNFRSF1B, TNFSF15, TRAF1

Column: 12964_2026_3132_MOESM2_ESM.xlsx-All-Table_S3_DEGs_in_Venn_diagram
Genes (122): ABCG1, ADAMTS1, ADAMTS4, AGTR1, AKTIP, ALG13, APOLD1, AREG, ART4, ATG101, AVPI1, BMF, C11orf96, CASP9, CCL2, CCNH, CGA, CHMP1B, CHRNA9, CLCF1, CRACDL, CREM, CTH, CXCR4, DAW1, DCLK2, DIO2, DNASE1L3, DOCK8, DUSP2, DUSP4, E2F7, FAM167A, FGF18, FGF2, FGL2, FOSB, FOXS1, FRMD6, GADD45A, GBP1, GNAL, GPRC5A, GRAMD1B, HERPUD1, HR, IFIH1, IFIT2, IKZF2, IL11, IL12RB2, IL1A, IL1B, IRAK2, ITGAX, KCTD4, KIAA1755, KIFC1, KLF4, KSR2, LIF, LOC102724428, LRRC1, MDGA1, MYPN, NOX4, NPAS1, NPTX1, NR4A2, NR4A3, NTRK1, PAPLN, PDE3A, PDE4D, PDK4, PIK3R3, PPP1R3C, PRAG1, PTGS2, PTHLH, RAB7B, RASD1, RHCG, RNF152, RRAD, RRM2, RSPO3, RYR3, SCN3B, SELE, SH2D2A, SH3RF2, SHH, SLC15A2, SLC16A6, SLC19A2, SLC26A2, SLC7A2, SMOX, SNAI2, SOCS2, SORBS1, STAMBPL1, STC1, SULT1B1, SULT1E1, TBC1D2, TFPI2, TGFA, THBD, TLR2, TMEM100, TMEM87A, TMPRSS11D, TNFRSF1B, TNFSF15, TNIP3, TRAF1, TRIM47, TSPAN2, VIP, ZCCHC12

Column: 12964_2026_3132_MOESM2_ESM.xlsx-All-Unnamed_1
Genes (122): ABCG1, ADAMTS1, ADAMTS4, AGTR1, AKTIP, ALG13, APOLD1, AREG, ART4, ATG101, AVPI1, BMF, C11orf96, CASP9, CCL2, CCNH, CGA, CHMP1B, CHRNA9, CLCF1, CRACDL, CREM, CTH, CTSO, CXCR4, DAW1, DCLK2, DIO2, DNASE1L3, DOCK8, DUSP2, DUSP4, E2F7, FAM167A, FGF18, FGF2, FGL2, FOSB, FOXS1, FRMD6, GADD45A, GBP1, GNAL, GPRC5A, GRAMD1B, HERPUD1, HR, IFIH1, IFIT2, IKZF2, IL11, IL12RB2, IL1A, IL1B, IRAK2, ITGAX, KCTD4, KIAA1755, KIFC1, KLF4, KSR2, LIF, LRRC1, MDGA1, MYPN, NOX4, NPAS1, NPTX1, NR4A2, NR4A3, NTRK1, PAPLN, PDE3A, PDE4D, PDK4, PIK3R3, PPP1R3C, PRAG1, PTGS2, PTHLH, RAB7B, RASD1, RHCG, RNF152, RRAD, RRM2, RSPO3, RYR3, SCN3B, SELE, SH2D2A, SH3RF2, SHH, SLC15A2, SLC16A6, SLC19A2, SLC26A2, SLC7A2, SMOX, SNAI2, SOCS2, SORBS1, STAMBPL1, STC1, SULT1B1, SULT1E1, TBC1D2, TFPI2, TGFA, THBD, TLR2, TMEM100, TMEM87A, TMPRSS11D, TNFRSF1B, TNFSF15, TNIP3, TRAF1, TRIM47, TSPAN2, VIP, ZCCHC12

Column: 12964_2026_3132_MOESM3_ESM.xlsx-doseresponders-Table_S5_Dose_responding_genes
Genes (66): ABCG1, AGTR1, ALG13, APOLD1, AREG, CCNH, CHMP1B, CHRNA9, CLCF1, CRACDL, CREM, CTH, CXCR4, DAW1, DOCK8, DUSP4, FGF18, FOXS1, GADD45A, GNAL, GRAMD1B, HERPUD1, HR, IL11, IL1B, IRAK2, ITGAX, KIAA1755, KIFC1, KLF4, KSR2, LOC102724428, LRRC1, MYPN, NOX4, NR4A2, NR4A3, NTRK1, PDE3A, PDE4D, PDK4, PPP1R3C, PRAG1, PTGS2, RNF152, SCN3B, SELE, SH3RF2, SHH, SLC16A6, SLC19A2, SLC26A2, SLC7A2, SNAI2, SOCS2, STAMBPL1, STC1, SULT1B1, TBC1D2, TFPI2, TGFA, TMEM87A, TNFSF15, TRAF1, TSPAN2, VIP

Column: 12964_2026_3132_MOESM7_ESM.xlsx-0_5_uM_4_h_up-Table_S2_Full_list_of_DEGs
Genes (66): ABCG1, ADAMTS1, ADAMTS4, AGTR1, AKTIP, APOLD1, AREG, ATG101, AVPI1, C11orf96, CASP9, CCNH, CGA, CHMP1B, CHRNA9, CLCF1, CREM, CTH, CXCR4, DAW1, DIO2, DNASE1L3, DOCK8, DUSP2, DUSP4, FAM167A, FGF18, FGL2, FOSB, GNAL, GPRC5A, GRAMD1B, HERPUD1, IKZF2, IL11, IL1B, KIFC1, KLF4, LOC102724428, NPTX1, NR4A2, NR4A3, PDE3A, PDK4, PIK3R3, PPP1R3C, PTHLH, RAB7B, RASD1, RHCG, RNF152, RSPO3, SH2D2A, SLC7A2, SMOX, SOCS2, SORBS1, STAMBPL1, STC1, TFPI2, TGFA, THBD, TMEM100, TNFRSF1B, TNFSF15, ZCCHC12

Column: 12964_2026_3132_MOESM7_ESM.xlsx-0_5_uM_4_h_up-Unnamed_1
Genes (65): ABCG1, ADAMTS1, ADAMTS4, AGTR1, AKTIP, APOLD1, AREG, ATG101, AVPI1, C11orf96, CASP9, CCNH, CGA, CHMP1B, CHRNA9, CLCF1, CREM, CTH, CXCR4, DAW1, DIO2, DNASE1L3, DOCK8, DUSP2, DUSP4, FAM167A, FGF18, FGL2, FOSB, GNAL, GPRC5A, GRAMD1B, HERPUD1, IKZF2, IL11, IL1B, KIFC1, KLF4, NPTX1, NR4A2, NR4A3, PDE3A, PDK4, PIK3R3, PPP1R3C, PTHLH, RAB7B, RASD1, RHCG, RNF152, RSPO3, SH2D2A, SLC7A2, SMOX, SOCS2, SORBS1, STAMBPL1, STC1, TFPI2, TGFA, THBD, TMEM100, TNFRSF1B, TNFSF15, ZCCHC12

Column: 12964_2026_3132_MOESM7_ESM.xlsx-0_5_uM_4_h_down-Table_S2_Full_list_of_DEGs; 12964_2026_3132_MOESM7_ESM.xlsx-0_5_uM_4_h_down-Unnamed_1
Genes (19): ART4, BMF, DCLK2, E2F7, FOXS1, FRMD6, IFIT2, IL1A, IRAK2, LIF, MDGA1, NPAS1, RYR3, SELE, SNAI2, TLR2, TNIP3, TRAF1, TSPAN2

Column: 12964_2026_3132_MOESM7_ESM.xlsx-5_uM_4_h_up-Table_S2_Full_list_of_DEGs; 12964_2026_3132_MOESM7_ESM.xlsx-5_uM_4_h_up-Unnamed_1
Genes (55): AGTR1, AKTIP, AREG, C11orf96, CGA, CHMP1B, CHRNA9, CREM, CTH, CXCR4, DAW1, DIO2, DOCK8, DUSP4, FAM167A, FGF18, FGL2, GNAL, GRAMD1B, HR, IKZF2, IL11, IL12RB2, ITGAX, KIFC1, LRRC1, MYPN, NPTX1, NR4A2, NR4A3, NTRK1, PDE3A, PDE4D, PDK4, PIK3R3, PTHLH, RASD1, RHCG, RNF152, RRM2, RSPO3, SCN3B, SH2D2A, SLC15A2, SLC7A2, SOCS2, SORBS1, STAMBPL1, STC1, SULT1B1, SULT1E1, THBD, TMPRSS11D, TNFRSF1B, TNFSF15

Column: 12964_2026_3132_MOESM7_ESM.xlsx-5_uM_4_h_down-Table_S2_Full_list_of_DEGs
Genes (22): ART4, CCL2, CRACDL, FGF2, FOXS1, FRMD6, GADD45A, GBP1, IFIT2, IL1A, IRAK2, KCTD4, KIAA1755, LIF, PAPLN, RRAD, SELE, SNAI2, TLR2, TNIP3, TRAF1, TRIM47

Column: 12964_2026_3132_MOESM7_ESM.xlsx-5_uM_4_h_down-Unnamed_1
Genes (23): ART4, CCL2, CRACDL, CTSO, FGF2, FOXS1, FRMD6, GADD45A, GBP1, IFIT2, IL1A, IRAK2, KCTD4, KIAA1755, LIF, PAPLN, RRAD, SELE, SNAI2, TLR2, TNIP3, TRAF1, TRIM47

Column: 12964_2026_3132_MOESM7_ESM.xlsx-50_uM_4_h_up-Table_S2_Full_list_of_DEGs; 12964_2026_3132_MOESM7_ESM.xlsx-50_uM_4_h_up-Unnamed_1
Genes (57): AGTR1, AKTIP, ALG13, AREG, C11orf96, CGA, CHMP1B, CHRNA9, CLCF1, CREM, CTH, CXCR4, DAW1, DIO2, DOCK8, DUSP4, FAM167A, FGF18, GNAL, GRAMD1B, HERPUD1, HR, IKZF2, IL11, IL1B, ITGAX, KIFC1, KLF4, NOX4, NR4A2, NR4A3, NTRK1, PDE3A, PDK4, PPP1R3C, PTGS2, PTHLH, RASD1, RHCG, RNF152, RSPO3, SCN3B, SH2D2A, SHH, SLC16A6, SLC19A2, SLC26A2, SLC7A2, SOCS2, STAMBPL1, STC1, TFPI2, THBD, TMEM87A, TNFRSF1B, TNFSF15, VIP

Column: 12964_2026_3132_MOESM7_ESM.xlsx-50_uM_4_h_down-Table_S2_Full_list_of_DEGs; 12964_2026_3132_MOESM7_ESM.xlsx-50_uM_4_h_down-Unnamed_1
Genes (16): BMF, FOXS1, GADD45A, IFIH1, IFIT2, IRAK2, KIAA1755, KSR2, NPAS1, PRAG1, SELE, SH3RF2, SNAI2, TBC1D2, TRAF1, TRIM47

Column: 12964_2026_3132_MOESM7_ESM.xlsx-0_5_uM_24_h_up-Table_S2_Full_list_of_DEGs; 12964_2026_3132_MOESM7_ESM.xlsx-0_5_uM_24_h_up-Unnamed_1
Genes (8): CA2, CGA, CSF2RB, DIO2, FGL2, MPZL2, NPTX1, SH2D1B

Column: 12964_2026_3132_MOESM7_ESM.xlsx-5_uM_24_h_up-Table_S2_Full_list_of_DEGs; 12964_2026_3132_MOESM7_ESM.xlsx-5_uM_24_h_up-Unnamed_1
Genes (6): CA2, CGA, DIO2, FGL2, GRAMD1B, NPTX1

Column: 12964_2026_3132_MOESM7_ESM.xlsx-50_uM_24_h_up-Table_S2_Full_list_of_DEGs; 12964_2026_3132_MOESM7_ESM.xlsx-50_uM_24_h_up-Unnamed_1
Genes (9): CA2, CGA, CSF2RB, DIO2, FGL2, GRAMD1B, MPZL2, NPTX1, SH2D1B

Column: 12964_2026_3132_MOESM8_ESM.xlsx-TF_TF_network_4h-Table_S10_TF_network
Genes (9): AR, CREB1, E2F1, E2F4, EGR1, MYC, RELA, TAF1, YY1

Column: 12964_2026_3132_MOESM8_ESM.xlsx-TF_TF_network_4h-Unnamed_1
Genes (9): AR, CREB1, E2F1, EGR1, MYC, NRF1, RELA, YY1, ZMIZ1

Column: 12964_2026_3132_MOESM8_ESM.xlsx-TF_TF_network_24h-Table_S10_TF_network
Genes (20): ATF2, BRCA1, CREB1, E2F1, ETS1, FLI1, FOXM1, GABPA, IRF1, MAX, MYC, NFIC, PML, PPARD, SIN3A, SPI1, TCF3, USF1, USF2, YY1

Column: 12964_2026_3132_MOESM8_ESM.xlsx-TF_TF_network_24h-Unnamed_1
Genes (13): ATF2, BRCA1, CREB1, E2F1, ETS1, FLI1, FOXM1, GABPA, MYC, NRF1, PML, SPI1, YY1

Column: 12964_2026_3132_MOESM9_ESM.xlsx-Proteomics_4H-Unnamed_1
Genes (211): AAK1, ABI3BP, ADAM15, ADAMTS4, AK4, ALAD, AMBP, AP2A2, ARPC2, ARRB1, ARRDC1, ATRN, BLOC1S4, BOD1L1, BPNT2, BRD4, BROX, C17orf75, CALR, CAPZA1, CARM1, CASP3, CCNB1, CDC42EP1, CHCHD4, CHMP3, CLIP2, CLUH, COX11, CPOX, CSTF2, CTNNBL1, CXCR4, DBNL, DENND3, DHX8, DNAAF5, DNASE1L1, DUS4L-BCAP29, DUSP23, DUT, EFEMP1, EGFR, EIF4A2, ERAP1, ERO1A, EWSR1, FAM120B, FBL, FBXW11, FES, FIG4, FKBP7, FMNL2, FMR1, FPGT, FXR2, GCN1, GLYR1, GMPR, GPAM, GTF3C1, GYS1, H2AC21, H2AZ2, HIKESHI, HMBS, HNRNPK, HSPA2, ICAM1, ICOSLG, IDH1, IKBKE, IL6ST, ITIH2, ITPRIP, KATNAL1, KIAA1191, KIF2A, KIF3B, KRT83, LAGE3, LASP1, LMBR1, LOXL2, LRCH3, LRRC41, MAGED1, MAIP1, MAN2C1, MAP1S, MAP3K7, MAPK1, MBD2, MIX23, MORC3, MPV17, MPZL1, MRC1, MRC2, MRPL34, MRPS12, MRPS16, MT-CO3, MTCL1, MYL6, NAGLU, NDUFA12, NEDD4, NEMF, NES, NFIC, NME4, NPM1, NSMCE2, NUMBL, NUP214, OCIAD2, P3H2, PABPC4, PACSIN1, PEAK1, PECAM1, PGAM2, PLOD2, PML, PODXL, PPP1R12A, PREP, PRKX, PSMA2, PSMC1, PSMC5, PSME1, PSMG2, PTMA, PVR, PXDN, RAB35, RBBP6, RBFOX2, RBM12, RBM8A, RELN, RFC3, RFT1, RHBDF2, RIF1, RNASEH2B, ROCK2, RPL39, RPP14, RPS27, RPS27A, RSBN1, RUVBL1, SAR1B, SDF4, SELENOM, SERBP1, SF1, SIRAL1, SLC16A3, SLC25A10, SLC25A6, SLC38A9, SLC4A3, SLC75A1, SLC7A2, SLC7A5, SMG9, SPAG9, STRAP, STRBP, STX2, STX6, STXBP3, SUMF2, SUMO1, TAP1, TBC1D22A, TCIM, TECR, TFPI2, TGM2, THADA, THBD, THBS1, THEMIS2, TIMM44, TLE5, TMX1, TNFRSF10D, TOMM70, TPM1, TPRKB, TRIM38, TRIO, TSPAN14, TTLL12, TTN, TUBB3, TXNDC9, UQCC1, USO1, USP34, UTP3, VAPA, WASL, ZDHHC20, ZNF346

Column: 12964_2026_3132_MOESM9_ESM.xlsx-Proteomics_24H-Unnamed_1
Genes (1640): AAAS, AACS, AAMDC, AARS2, ABCB8, ABCC4, ABCF1, ABCF2, ABHD10, ABHD11, ABHD14B, ABI3BP, ACAA1, ACACA, ACAD9, ACADM, ACADSB, ACADVL, ACAT1, ACAT2, ACBD6, ACO2, ACOT13, ACOT7, ACOT9, ACOX1, ACOX2, ACP1, ACSF3, ACSL1, ACSL5, ACSS2, ACTA2, ACTG1, ACTL6A, ACTN4, ACTR1B, ACYP1, ADAM15, ADAM9, ADAR, ADGRF5, ADH5, ADIRF, ADISSP, ADSL, ADSS2, AFAP1, AFDN, AFG2A, AGO2, AGPAT3, AGPAT5, AHNAK, AHSA1, AIMP1, AIMP2, AIP, AK1, AK2, AK3, AK9, AKAP8L, AKAP9, AKR1B1, AKR1C2, AKT1S1, AKT3, ALAD, ALB, ALCAM, ALDH7A1, ALDH9A1, ALDOA, ALG8, AMOTL2, ANGPTL4, ANK3, ANKMY2, ANKRD13B, ANP32A, ANP32B, ANTXR2, ANXA1, ANXA10, ANXA2, ANXA6, ANXA7, AP1G2, AP2A1, AP2S1, AP3B1, AP3B2, APBB2, APEH, APEX1, APLP2, APOBEC3C, APOH, APOO, APP, APRT, ARCN1, ARF4, ARF6, ARFGAP3, ARHGAP17, ARHGAP9, ARHGDIB, ARHGEF11, ARHGEF28, ARL1, ARL2, ARL3, ARL6IP5, ARL8A, ARMC6, ARMCX1, ARPC1B, ARPC3, ARPC5L, ARPP19, ASAP1, ASCC1, ASH1L, ATAD3A, ATG3, ATG4B, ATG7, ATIC, ATL3, ATOX1, ATP13A1, ATP13A3, ATP1A1, ATP1B1, ATP5F1B, ATP5F1C, ATP5IF1, ATP5ME, ATP5MF-PTCD1, ATP5MG, ATP5MK, ATP5PB, ATP6AP1, ATP6V0C, ATP6V0D1, ATP6V1B2, ATP6V1F, ATP6V1G1, ATXN10, ATXN2, ATXN7L3B, AUP1, B4GALT1, BAD, BAG1, BANF1, BCR, BET1, BGN, BICD1, BIN1, BLVRB, BMP2K, BMPR2, BOLA2, BPHL, BSG, BZW1, BZW2, C11orf68, C12orf57, C3, CA2, CALM1, CAP1, CAPG, CAPRIN1, CAPZA1, CARHSP1, CARS1, CASP10, CASP3, CAST, CAT, CAV1, CAVIN1, CAVIN2, CBFB, CBR3, CBX1, CCAR1, CCAR2, CCDC134, CCDC186, CCDC51, CCDC6, CCN2, CCNB1, CCND1, CCT3, CCT5, CCT6A, CCT8, CD151, CD320, CD40, CD46, CD55, CD63, CD99, CDC26, CDC42BPB, CDC42EP4, CDC7, CDIPT, CDK1, CDK13, CDK4, CDV3, CELF1, CEPT1, CERT1, CFAP20, CFI, CFL1, CFL2, CHAMP1, CHCHD2, CHCHD3, CHCHD4, CHD2, CHD9, CHLSN, CHMP4B, CHMP7, CIAO2A, CIAO2B, CIAPIN1, CKAP5, CLCC1, CLCN6, CLCN7, CLDN11, CLDN5, CLIC4, CLINT1, CLIP1, CLN5, CLNS1A, CLTC, CMTM3, CMTR1, CNBP, CNDP2, CNIH4, CNN2, CNN3, CNOT3, CNOT7, CNPY2, CNPY3, COA6, COBLL1, COIL, COL18A1, COL3A1, COL4A2, COLGALT1, COMMD1, COMMD6, COMMD9, COPG1, COPS3, COPS5, COPS6, COPS8, COPZ1, COPZ2, COX20, COX4I1, COX5A, COX5B, COX7A2, COX7C, COXFA4, CPNE3, CPSF3, CPT1A, CRACDL, CRAT, CRK, CRYBG2, CRYL1, CS, CSE1L, CSK, CSRP1, CTBP1, CTCF, CTIF, CTNNBL1, CTSB, CTSZ, CUL2, CUL3, CUL5, CUTA, CUX2, CXCL8, CXCR4, CYB5B, CYB5R4, CYFIP2, CYP20A1, CYP2S1, CYRIA, CZIB, DAB2, DAB2IP, DAD1, DARS1, DARS2, DAZAP1, DBR1, DCTD, DCTN2, DCTPP1, DDAH2, DDB1, DDB2, DDOST, DDX10, DDX17, DDX31, DDX39A, DDX39B, DDX3X, DDX42, DDX47, DDX52, DDX6, DECR1, DENR, DERL2, DESI2, DGKH, DHRS4, DHRSX, DHTKD1, DHX29, DHX40, DIABLO, DIAPH2, DIDO1, DIMT1, DIP2A, DKK1, DKK3, DLAT, DLG1, DLG5, DLGAP4, DLST, DMAP1, DNAH5, DNAJA3, DNAJB11, DNAJC1, DNAJC16, DNAJC17, DNAJC7, DNAJC8, DNAJC9, DNASE2, DNMT1, DNPEP, DOT1L, DPAGT1, DPM1, DPM3, DPP3, DPP9, DPY30, DPYSL2, DPYSL3, DSG4, DSTN, DTD1, DTYMK, DUSP23, DYNC1LI1, DYNC1LI2, DYNLL1, DYNLL2, DYNLRB1, EBNA1BP2, ECI1, ECI2, EDC3, EDF1, EDIL3, EEA1, EEF1B2, EEF2K, EGFR, EHBP1, EIF1AX, EIF2B1, EIF2B3, EIF2D, EIF2S1, EIF3B, EIF3E, EIF3J, EIF3K, EIF3L, EIF4E, EIF4EBP1, EIF4G1, EIF4H, EIF5B, ELAVL1, ELOA, ELOC, EMC1, EMC10, EMCN, EMD, EML1, EML4, ENDOD1, ENDOG, ENG, ENOPH1, ENY2, EPB41L2, EPB41L3, EPHA2, EPRS1, EPS15, EPS8, EPS8L2, ERAL1, ERAP1, ERCC2, ERH, ERI1, ERMP1, ESD, ETFA, ETFB, ETHE1, EVA1B, EWSR1, EXOG, EXOSC1, EXOSC8, F5, FABP4, FABP5, FADD, FADS3, FAF2, FAHD1, FAHD2A, FAM120A, FAM162A, FAM3C, FAT3, FBLIM1, FBXO22, FCGRT, FCHO1, FCHO2, FDX1, FDXR, FECH, FH, FHIP1B, FHIP2A, FHL1, FHL2, FIG4, FIS1, FITM2, FKBP5, FKBP8, FLII, FLOT2, FLRT2, FN1, FNDC3B, FPGT, FRMD4A, FRMD6, FTL, FUBP1, FUS, FYCO1, FYN, FZD6, G3BP2, GAA, GABARAPL2, GAK, GALE, GALK1, GALM, GALNT6, GALNT7, GANAB, GAPDH, GATAD2A, GATD1, GBA1, GBP1, GCDH, GCSH, GDI1, GDI2, GEMIN5, GFAP, GFM1, GGCT, GGH, GIMAP1, GIMAP6, GIMAP7, GIMAP8, GJA1, GLB1, GLG1, GLMP, GLRX5, GLS, GLUD1, GMFG, GNA13, GNA14, GNAI1, GNB2, GNG12, GNL1, GNPDA1, GNS, GOLPH3, GORASP2, GOSR2, GOT1, GOT2, GPAA1, GPAT4, GPATCH4, GPN3, GPX1, GRHPR, GRSF1, GSK3B, GSN, GSPT2, GSTK1, GSTO1, GSTZ1, GTF2A1, GTF2E2, GTF3C1, GTPBP4, GUSB, GXYLT1, GYG1, H1-10, H2AC21, H2AZ2, H2BC15, H3Y2, H4C1, HACD2, HACD3, HACL2, HADHA, HAGH, HAT1, HAUS1, HCLS1, HDAC1, HDAC2, HDGF, HDGFL2, HDGFL3, HEATR3, HECTD1, HELZ2, HEXA, HFM1, HIBCH, HIKESHI, HIP1, HLA-A, HLA-B, HLA-C, HMGA2, HMGB2, HMGCL, HMOX1, HNRNPA0, HNRNPA1L2, HNRNPCL2, HNRNPDL, HNRNPH1, HNRNPH3, HNRNPU, HNRNPUL1, HOMER3, HOOK3, HPCAL1, HPRT1, HRNR, HS2ST1, HSD17B10, HSD17B11, HSDL2, HSP90AB1, HSPA2, HSPA4, HSPA5, HSPA8, HSPA9, HSPB1, HSPH1, HYCC1, HYI, IBA57, ICOSLG, IFI16, IFI35, IFIT3, IFRD2, IFT25, IFT27, IFT46, IGF2BP2, IKBKG, IL32, ILK, ILKAP, IMPDH2, INPP1, INTS11, INTS4, IPO5, IQGAP2, IRF2BP2, IRGQ, ISCA2, ISG15, ISOC2, ITGA2, ITGA3, ITGAE, ITGAV, ITGB1, ITGB3, ITM2B, ITPR2, ITPRIP, JAGN1, JCAD, JUN, JUNB, KCNQ5, KCTD12, KDELR3, KDM2A, KDM5B, KDR, KEAP1, KHDRBS1, KHSRP, KIAA1191, KIAA1671, KIF11, KIF20B, KIF3B, KMT2D, KNL1, KPNA1, KPNA2, KPNA4, KRR1, KRT10, KRT14, KRT18, KRT19, KRT6C, KRT7, KRTCAP2, KTN1, KXD1, L3HYPDH, LACTB, LAMB2, LAMP2, LAMTOR5, LAPTM5, LARP1B, LASP1, LCMT1, LCT, LDLR, LEMD3, LEPROT, LGALS1, LGALS3, LIG1, LIG4, LIMA1, LIN7C, LIPA, LLPH, LMAN2, LMAN2L, LMNB1, LMTK1, LNPEP, LPP, LRCH1, LRCH3, LRPPRC, LRRC14, LRRC57, LRRC59, LRRFIP1, LRSAM1, LSM14A, LSM14B, LSM4, LTBP3, LUC7L3, LYPLA2, LYRM2, LYRM7, LZIC, M6PR, MACROD1, MACROH2A1, MADD, MAN2A1, MAN2B2, MANBAL, MAP1A, MAP1LC3A, MAP1LC3B, MAP3K7, MAP4K4, MAPRE1, MAPRE2, MARCHF5, MARK2, MARK3, MAST4, MAT2A, MAU2, MAVS, MBD1, MBLAC2, MCCC2, MCM2, MCM3AP, MCM4, MCM5, MCM7, MCRIP1, MDK, ME1, ME2, MED20, MED22, MEMO1, METTL2B, MFF, MFSD11, MGAM, MIDEAS, MIEN1, MIER1, MIF, MIF4GD, MIMS2, MIPEP, MKKS, MMAA, MMAB, MME, MMGT1, MMP14, MMRN1, MOB2, MOB3A, MOSPD2, MOV10, MPDU1, MPZL1, MRE11, MRI1, MRPL1, MRPL11, MRPL12, MRPL13, MRPL20, MRPL21, MRPL27, MRPL37, MRPL38, MRPL41, MRPL44, MRPL45, MRPL46, MRPL49, MRPL50, MRPL58, MRPS16, MRPS17, MRPS21, MRPS25, MRPS27, MRPS7, MSH6, MSI1, MSI2, MSRA, MT-ATP6, MT-CO2, MT-CYB, MT-ND3, MT-ND4, MT-ND5, MT1H, MTA2, MTCH1, MTCH2, MTDH, MTFR1L, MTIF2, MTMR10, MTPN, MVB12A, MVD, MYD88, MYG1, MYL6, MYL9, MYO10, MYO1A, MYO1B, MYO1C, MYO1D, MYO1E, MYO3A, MYO5B, MYO9B, MYOF, MZT1, NAA10, NAA15, NAA20, NAA35, NAA50, NAGK, NAP1L4, NAPA, NAPG, NAPRT, NBEA, NCBP2, NCBP3, NCEH1, NCOA7, NCS1, NCSTN, NDRG1, NDUFA11, NDUFA13, NDUFA3, NDUFA5, NDUFA8, NDUFAB1, NDUFAF3, NDUFB3, NDUFB4, NDUFB8, NDUFB9, NDUFS1, NDUFS2, NDUFS3, NDUFS4, NDUFS6, NDUFV2, NECTIN2, NEFM, NELFB, NELFCD, NEMF, NF1, NF2, NFU1, NFX1, NHLRC2, NIBAN2, NIF3L1, NIPSNAP1, NIT1, NLN, NLRX1, NMD3, NME1, NME3, NMT1, NMT2, NNT, NOL10, NOP16, NOTCH3, NPEPPS, NPM1, NQO1, NRAS, NRBP1, NRGN, NRM, NSDHL, NSUN2, NT5C3A, NTMT1, NTPCR, NUCB2, NUCKS1, NUCLEOLIN, NUDC, NUDCD3, NUDT21, NUDT4, NUMA1, NUP214, NUP37, NUP43, NUP62, NUP85, NUP88, NXF1, OAS2, OCIAD1, OCIAD2, OSTC, OSTF1, OVCA2, P4HB, PA2G4, PABPC4, PACSIN1, PAFAH1B2, PAK1IP1, PAK2, PANK4, PAPSS1, PARG, PARK7, PARP12, PARP9, PBDC1, PCBP1, PCBP2, PCDHGB5, PCM1, PCMT1, PCMTD1, PCNP, PCYOX1, PDAP1, PDCD1LG2, PDCD4, PDCD5, PDCD6, PDCL, PDE4B, PDE6D, PDHB, PDLIM3, PDLIM4, PDLIM7, PDPR, PDS5B, PEAK1, PEBP1, PEF1, PEPD, PEX19, PFDN1, PFDN2, PFDN6, PFKL, PFKP, PFN1, PFN2, PGAM1, PGLS, PGP, PHC2, PHKA2, PIGA, PIGU, PIK3CB, PIK3R4, PIN1, PIP4P1, PITPNA, PITPNB, PKM, PKN1, PLA2G15, PLD3, PLEKHM1, PLEKHO2, PLIN3, PLP2, PLS3, PLSCR4, PLXND1, PMF1, PML, PMVK, PNN, PNPO, POFUT1, POGLUT3, POLD1, POLD2, POLDIP2, POLDIP3, POLR1C, POLR1D, POLR2B, POLR2G, POLR2H, POLR2M, POLR3A, POLR3D, POLR3E, POMP, PON2, POTEF, PPA1, PPCS, PPFIBP1, PPIA, PPIC, PPIH, PPIL2, PPP1CB, PPP1R11, PPP1R14B, PPP1R18, PPP1R21, PPP2CB, PPP2R1A, PPP2R1B, PPP2R2D, PPP2R5D, PPP2R5E, PPP5C, PPWD1, PQBP1, PRAMEF25, PRCC, PRDX3, PRDX4, PRDX5, PRDX6, PRKAA1, PRKAB2, PRKACA, PRKACB, PRKAR1A, PRKAR2A, PRKAR2B, PRKCD, PRKCSH, PRKDC, PRKX, PRMT1, PRMT3, PRMT5, PRNP, PROCR, PRORP, PRPF31, PRPF8, PRPS2, PRRC2B, PRSS1, PRTFDC1, PRXL2A, PSAP, PSMA3, PSMA5, PSMA6, PSMA7, PSMB1, PSMB10, PSMB4, PSMB5, PSMC1, PSMC4, PSMC6, PSMD11, PSMD12, PSMD13, PSMD2, PSMD3, PSMD4, PSMD9, PSMG3, PSMG4, PTBP1, PTDSS2, PTGS2, PTMS, PTPN1, PTPRA, PTPRF, PTPRK, PTPRR, PTRH2, PTTG1IP, PTX3, PXN, PYCARD, PYCR2, QTRT1, R3HCC1, RAB11FIP5, RAB12, RAB14, RAB19, RAB1A, RAB21, RAB23, RAB27A, RAB31, RAB34, RAB3B, RAB3GAP2, RAB4A, RAB5B, RAB5C, RAB6A, RAB7A, RABEPK, RABGEF1, RABGGTB, RACK1, RAD21, RAD50, RAI14, RALA, RALB, RALGPS2, RAN, RANBP1, RANGAP1, RAP1A, RAP1B, RAP2B, RARS1, RASEF, RAVER1, RBBP9, RBCK1, RBM14, RBM3, RBM39, RBM4, RBM8A, RBMS1, RBMS2, RCC1, RCC1L, RCN2, RCN3, RECQL, REEP5, RELB, RELN, RENBP, RETREG2, RETSAT, REXO2, RFC2, RFC3, RFTN1, RGCC, RGL2, RHBDF2, RHOA, RHOB, RHOC, RHOG, RIC8A, RIC8B, RIMOC1, RIN1, RIN3, RIOK3, RMDN1, RMDN3, RNASET2, RNF113A, RNF126, RNMT, ROCK1, ROCK2, RPA2, RPL10A, RPL12, RPL13, RPL14, RPL15, RPL17, RPL24, RPL27, RPL27A, RPL35A, RPL36A, RPL37A, RPL38, RPL7, RPL7A, RPL8, RPL9, RPLP0, RPLP2, RPN2, RPRD1A, RPRD1B, RPS12, RPS15A, RPS18, RPS21, RPS23, RPS27A, RPS28, RPS3, RPS5, RPS6, RPS6KA3, RPS8, RRAGA, RRAGC, RRM1, RRP7A, RRP9, RSF1, RUVBL1, RUVBL2, RWDD1, S100A10, S100A16, S100A4, SACS, SAFB2, SAMD4B, SAMD9, SAMM50, SAR1B, SARNP, SARS1, SART1, SASH1, SBDS, SBF1, SCAF4, SCAMP1, SCAMP3, SCARB2, SCARF1, SCD, SCD5, SCFD1, SCFD2, SCPEP1, SCRN2, SDAD1, SDHC, SDR39U1, SEC11A, SEC14L2, SEC16A, SEC23B, SEC24C, SEC31A, SEC61G, SEPHS1, SEPTIN11, SEPTIN7, SEPTIN8, SEPTIN9, SERBP1, SERPINB1, SERPINB6, SF3A1, SFPQ, SFT2D2, SFXN3, SGTA, SH3BGRL3, SH3BP4, SH3BP5, SH3GL1, SH3KBP1, SHB, SHOC2, SIGMAR1, SIN3B, SIPA1L1, SIRAL1, SLC15A4, SLC25A11, SLC25A24, SLC25A5, SLC29A1, SLC2A6, SLC30A7, SLC35F6, SLC39A1, SLC39A10, SLC41A3, SLC43A2, SLC4A1AP, SLC4A7, SLIRP, SLK, SMAD2, SMAD3, SMARCA1, SMC3, SMG6, SMNDC1, SMTN, SMURF1, SNCA, SNF8, SNRPA, SNRPC, SNRPD2, SNRPE, SNTB2, SNX12, SNX17, SNX2, SNX3, SNX6, SNX8, SOD1, SPARC, SPCS1, SPOUT1, SPR, SPRYD4, SPRYD7, SPTAN1, SPTBN4, SQOR, SRC, SRP14, SRP68, SRP9, SRPK2, SRPRA, SRRM2, SRSF11, SRSF2, SRSF3, SSB, SSR3, SSRP1, SSU72, STAMBP, STAP2, STAT2, STK24, STK3, STK38, STK39, STMN1, STRAP, STRIP1, STRN3, STRN4, STT3A, STT3B, STX10, STX12, STX4, STX5, STX6, STX8, STXBP1, STXBP3, SUB1, SUCLA2, SULF2, SUMF2, SUMO2, SUMO3, SUPT5H, SURF6, SYAP1, SYNPO, SYTL4, TACO1, TAF15, TAGLN, TAGLN3, TAOK2, TAP1, TAX1BP1, TBCB, TBCD, TBCE, TBK1, TBL2, TBL3, TBP, TCAF2, TCF4, TCP1, TCP11L1, TDRD7, TF, TFB1M, TFPI, TFPI2, TGFB1I1, TGFBRAP1, THOC3, THOP1, THYN1, TIAL1, TIMCC, TIMM10, TIMM17A, TIMM23B, TIMM50, TIMM8B, TIMM9, TJP1, TJP2, TMA7, TMBIM1, TMED10, TMED3, TMED5, TMED7, TMED9, TMEM109, TMEM128, TMEM132A, TMEM167A, TMEM184C, TMEM201, TMEM205, TMEM33, TMEM35B, TMEM70, TMEM87A, TMPO, TMSB15B, TMSB4X, TMX1, TMX3, TNPO1, TOMM34, TOP2B, TOR1AIP1, TOR1AIP2, TOR2A, TP53BP1, TP53BP2, TP53I3, TPD52L2, TPI1, TPM3, TRAM1, TRAM2, TRAPPC12, TRAPPC2L, TRAPPC4, TREX1, TRIM21, TRIM25, TRIM28, TRIM5, TRIM65, TRIML2, TRIP12, TRIP13, TRMT112, TRMT1L, TRMT2A, TRMT5, TRPV2, TSC22D4, TSFM, TSLIG3B, TSPAN13, TSPAN14, TSSC4, TST, TTC1, TTC28, TTC9C, TTLL12, TTYH3, TUBAL3, TUBB1, TUBB6, TUBB8, TUFM, TUT7, TWF1, TWF2, TWSG1, TXLNA, TXN, TXNDC12, TXNDC17, TXNL4A, TXNRD1, TYK2, TYMS, U2AF2, UAP1L1, UBA2, UBA3, UBA5, UBA52, UBA6, UBAP2, UBAP2L, UBASH3B, UBE2B, UBE2C, UBE2F, UBE2G2, UBE2Q1, UBE2R2, UBFD1, UBL4A, UBQLN1, UBQLN4, UBR5, UBXN4, UBXN7, UFD1, UFM1, UFSP2, UGCG, UGDH, UGGT1, UNC13B, UNC13D, UPP1, UQCR10, UQCR11, UQCRB, UQCRH, UQCRQ, USE1, USP10, USP11, USP25, USP5, USP7, UVRAG, VAC14, VAMP3, VAMP8, VANGL1, VBP1, VCAM1, VCL, VDAC1, VDAC2, VEPH1, VIM, VIPAS39, VIRMA, VPS26A, VPS28, VPS29, VPS33A, VPS35, VPS35L, VPS37B, VPS39, VPS4A, VTA1, VTI1A, WASF2, WASHC2C, WASHC3, WASHC4, WBP2, WDFY1, WDR26, WDR3, WDR36, WDR82, XPNPEP1, XPO5, XRCC4, XRCC6, XXYLT1, YBX3, YIF1A, YIPF5, YWHAB, YWHAE, ZC3HAV1, ZCCHC8, ZEB1, ZER1, ZMPSTE24, ZNF185, ZNG1A, ZNRD2, ZRANB2, ZSWIM8, ZZEF1
